Paper: PMC11312177
Source: Rummagene, which extracts columns of genes from supplementary tables. Genes are given as human symbols even where the study used another organism, and not in the table's order.

Column: 40001_2024_2000_MOESM2_ESM.docx-0-Writers
Genes (11): CBLL1 METTL14 METTL16 METTL3 METTL5 RBM15 RBM15B VIRMA WTAP ZC3H13 ZCCHC4

Column: 40001_2024_2000_MOESM2_ESM.docx-0-Readers
Genes (13): FMR1 HNRNPA2B1 HNRNPC IGF2BP1 IGF2BP2 IGF2BP3 LRPPRC RBMX YTHDC1 YTHDC2 YTHDF1 YTHDF2 YTHDF3
